Paper: PMC11438298
Gene lists read by software from the paper's tables and supplementary files (Rummagene). Names were converted to human gene symbols, whatever the organism studied; row order is not kept.

Column: 40246_2024_Article_674.nxml-Table_1-Gene; 40246_2024_Article_674.nxml-Table_2-Gene; 40246_2024_Article_674.nxml-Table_3-Gene; 40246_2024_Article_674.nxml-Table_4-Gene
Genes (9): CYP2C9, CYP3A4, CYP3A5, FCGR3A, ITPA, MTHFR, NUDT15, SLC19A1, TPMT
